Paper: PMC9776478
Gene lists read by software from the paper's tables and supplementary files (Rummagene). Names were converted to human gene symbols, whatever the organism studied; row order is not kept.

Column: cancers-14-06141.nxml--Gene
Caption: concomitantly [4,18]. This is notably the case of ATM- and LIG4-mutations (Figure 4A and **Table 1**)  Molecular and cellular features of the major syndromes associated with both cancer and individual radiosensitivityCategory 1ATRLIG4XRCC4Art/DCLRE1CXLF/CernunnosRAG1 and RAG2NBSMRE11RAD50XPA to XPGBLM/RECQL2WRN/RECQL3RTS/RECQL4MMR(hMLH1, hMSH2, hMSH6, hPMS2)hMSH2APCCategory 2AKT1PTENCHK2BRCA1BRCA2FANCRB1p53Category 3NF2TSC1TSC2
Genes (14): AKT1, APC, ATR, BLM, BRCA1, BRCA2, CHEK2, MRC1, MRE11, MSH2, PTEN, RAD50, WRN, XRCC4
